Paper: PMC11452611
Source: Rummagene, which extracts columns of genes from supplementary tables. Genes are given as human symbols even where the study used another organism, and not in the table's order.

Column: 41467_2024_52984_MOESM1_ESM.pdf-13-Unnamed_0
Genes (4): TP73, PAX8, CDKN2A, SLC1A3
